Gene lists read by software from the paper's tables and supplementary files (Rummagene). Names were converted to human gene symbols, whatever the organism studied; row order is not kept.

Genes (87): CCNA2, PFKP, RUVBL2, OIP5, SACK1D, CKAP4, PLK1, CKS1B, SNTG2, IGFALS, PITX3, C1QTNF6, GTF3C6, CCNB1, UBE2V2, DKK1, MZT1, SLC2A1, EIF3M, ZC3H12D, ERO1A, SLC16A3, BTK, ESYT3, KNL1, CDK1, RRM2, LYPD3, IL1R2, SSBP1, DEPDC1B, CENPU, HMMR, DRP2, TK1, TACC3, HJURP, FKBP4, CLEC12B, STRIP2, SLC25A42, LDHA, TUBA1C, EXT1, DYNLL1, P2RY8, MTHFD1, PERP, IRX5, ECT2, H2AX, PWP1, TMEM125, STEAP1, MRPL13, CCR2, TLE1, INTS7, DNAJB4, S100A10, B4GALT1, KCNF1, ANKRD65, METTL5, GNPNAT1, PRMT8, NEIL3, KRT6C, KREMEN2, SCML4, H2AZ1, KLRG1, KIF18A, PSMA1, INPP5J, BUB1B, SKA3, PKMYT1, GNG7, AVEN, ANLN, PSMC6, ZNF207, PTGES3, CCT2, TFAP2A, S100A16
Column: Table_1.XLSX-Sheet1-Supplementary_Table_1_Overall_survival-associated_genes_identified_from_TCGA_LUAD_dataset
Caption: Interactive Analysis (GEPIA)1. The genes associated with overall survival of LUAD were shown in **Supplementary Table 1**  Click here for additional data file

Paper: PMC7982827
